Gene lists read by software from the paper's tables and supplementary files (Rummagene). Names were converted to human gene symbols, whatever the organism studied; row order is not kept.

Genes (19): ABO, ADAMTS7, ADTRP, ANKS1A, CXCL12, DAB2IP, IL5, JCAD, LDLR, LIPA, LPA, PCSK9, PDGFD, PEMT, PHACTR1, PLPP3, SORT1, TCF21, TRIB1
Column: v1.xml-Table_4-Most_likelyCausal_gene

Paper: PMC3357004
